Gene lists read by software from the paper's tables and supplementary files (Rummagene). Names were converted to human gene symbols, whatever the organism studied; row order is not kept.

Genes (1850): PARP8, POLD3, KTN1, CKS2, GLRX, ICAM2, GPSM3, CYCS, MRPL27, FBLN7, PDCD5, ADSL, CIB1, AP3S1, H2AC8, CD3D, RHOA, ADGRG1, SPDL1, CHCHD2, ACAT2, MFNG, RESF1, RPLP2, EIF3I, SELENOW, RECQL, PPIB, ACTG1, CCT2, PRPF38B, PEBP1, ACAP1, PRR13, CCNB1, MICOS10, RPL27A, IRF7, ZDHHC12, ORC6, DDX3X, TMX1, CKAP5, RACK1, BRCA2, KIF22, SNRNP70, GMPS, RNASEH2A, BCL11B, ID2, CDCA4, SRSF7, RAB11FIP1, CHST12, CDKN1B, PSMC1, PYURF, HNRNPR, CDCA3, NDUFB4, OTUB1, FBXW5, SH3BGRL3, DDX17, CD52, LMF2, NDUFS3, TUFM, DOK2, UQCRQ, BHLHE40, DHRS7, GUSB, UBE2L3, ZWINT, PPP1CA, TMEM179B, IDH2, STOM, HSPA1B, MT-CO1, CD2, RPL41, CD81, RPLP0, CYTH1, CDC20, BUB3, YWHAH, DUSP1, NENF, LIME1, BTG1, H2AC16, COPE, SF3B2, SYNCRIP, H2AC17, RUVBL2, MRPL41, CKLF, TRIM22, GPX4, CLIC1, RSRP1, PCLAF, IDS, SMARCE1, HOPX, NDUFV1, PSMA3, RAN, S100A11, MAPRE1, HINT2, USP1, IFI16, GAPDH, SDF4, DSN1, RGS2, YEATS4, PAFAH1B3, PFKP, CLDND1, ARL6IP4, CENPM, TOX, PPP1R18, TMX4, JAK3, RPL18, PHF19, RPL7, NCAPH, LBR, RNASEH2C, H2AC11, LSP1, SLC20A1, PAQR4, ARPC1B, ZWILCH, RCAN3, RPS29, TPP1, MT-CYB, SELENOH, PSMG1, HLA-DQA2, RAP1B, ETFA, MCM3, SELENOT, RUNX3, SERTAD1, TERF2IP, CTSW, PAK2, CAP1, WARS1, MYADM, KLF2, NUCLEOLIN, DNAJB11, TRABD, RORA, TUBA1A, RHOC, RPS13, LAP3, BOLA3, FAM111A, RFC4, COPZ1, COX6B1, YWHAZ, EIF3F, DCTPP1, SLC16A3, DAZAP1, ADTRP, ALDOA, PSMB7, NIBAN1, HNRNPD, EPC1, KPNA2, ITGAE, NDC80, TPT1, GALM, RPL22, PELI1, PSMD7, UQCRH, CD4, CFLAR, POLR2L, PTGES3, PKM, HSPA8, HAT1, EIF3E, SUPT16H, UQCRC1, FTH1, PTPRCAP, IGFL2, DTL, MCM2, RPS2, BRI3BP, ATP5F1E, RAB5IF, ACYP1, AURKB, RASGRP2, WDR54, NDUFA13, PASK, SELPLG, TRAPPC5, LSM7, NDUFC2, PPP2R1A, JTB, PLIN2, SOCS1, POLA2, UHRF1, TRAT1, CCT7, CUTA, CD28, TRAPPC1, ESCO2, GMFG, LAMTOR2, SLC38A1, SMARCA2, JAK1, RPL12, H2AZ1, RANGAP1, RPS27, SRSF11, BTG3, PIGX, BANF1, ATP6V0B, CCNI, MRPL13, GDI2, GBP4, DCAF7, PPM1M, CCNE2, ATP6V1G1, ASPM, STK17B, IQGAP1, TMEM14A, CENPE, G3BP2, CCT5, CD320, VRK1, PDIA6, TXN, C19orf53, GZMM, SBDS, MAD2L1, ATP5PO, RRP7A, UBB, MKI67, SLC1A4, ARF5, AIP, NUSAP1, SUMO1, SSR2, RAD23A, NCAPD3, CDCA2, PPP6R1, CTSC, EIF4A2, MT-ND1, LPXN, SLC2A3, APBB1IP, COTL1, MZT2B, MAP2K3, TRNAU1AP, COX5B, EIF4G2, TMEM14C, RPL23, SAT1, GLG1, FUS, LEF1, CENPF, RABL6, KNL1, CAPG, PRKAR1A, STIP1, RPL39L, NOSIP, LDHA, OST4, PDAP1, SCAMP2, ACADVL, EEF1G, TMEM219, SRP14, UBA1, CARHSP1, TMEM258, TNIP2, ANXA1, RPS7, POLR3K, APMAP, SLC25A3, USP39, PSMB2, MT-CO3, BBLN, RGS1, RAC2, CST7, TUBA4A, RTF2, RPS6, FKBP1A, STK17A, PCBP2, RPL19, CSK, TEX30, ARPC2, STOML2, RPS21, NUDT21, TIMP1, H1-4, CCT6A, RBL2, FANCG, RTKN2, PARP9, MRPL57, SEPTIN11, TSHZ2, FKBP3, COXFA4, TMEM160, GLIPR2, CTCF, RBM42, CSRP1, TIGIT, RPL23A, SMC4, NOP58, NCAPH2, LIG1, MX1, SEC11A, DDT, PLAAT4, REEP4, INPP4B, MPG, KRTCAP2, PNISR, COX7B, SIT1, ENO1, H3C8, NDUFB6, FLT3LG, COX5A, SH2D2A, RPS3, CD74, SESN3, PRDX6, RPL26L1, PPIF, ANXA7, KPNB1, EZR, KIF23, PMAIP1, NOP56, RPL22L1, CENPW, CITED2, KMT2E, WDR76, TCP1, H2AC6, LYST, TMEM50A, FAM107B, PRDX2, CSNK1A1, SHCBP1, HAUS4, RPL8, PDCD1, RPL10, CEP55, TC2N, HLA-DPB1, PSMB6, CORO1B, RPL15, FEN1, ATP2B4, CENPS, TYMS, AHCY, CLTA, PRKDC, NDUFA7, ARHGAP11A, TTF2, ABLIM1, ACTN4, AHI1, FAS, HMMR, SSRP1, SNRPE, KXD1, SNRPG, DDX24, SARNP, MACF1, RBBP8, PSMC3, MPDU1, WNK1, SMC1A, CBLB, SYT11, VDAC1, IFI27L1, C1orf162, MGST3, SERPINB1, H4C3, HP1BP3, NUDT1, NHP2, GGCT, GZMA, CMC2, ICMT, MAP1LC3B, RHEB, RPL36A, ATP5MC1, TOPBP1, DGKA, STAM, LITAF, NPM1, CDK4, SYTL3, BRK1, CALM3, NHERF1, H2AZ2, MT1E, RPL28, COX4I1, H3-3A, NFATC2, PRDX3, NPDC1, FDPS, RPS23, LAG3, CDK2AP2, ACP5, GLIPR1, MYBL2, EED, PABPN1, VIM, RRM2, SRSF3, RNPS1, CDC42SE2, PRPF19, MIF, ICOS, MVP, ATP5F1B, TADA3, MEA1, RAB11A, IFI44L, FNBP1, MYL6B, IGBP1, AKNA, CD151, HIGD2A, HMGB2, STIL, NUP62, IKZF3, NRM, SMC3, PRPF40A, POLR1D, CDKN1A, NCAPG, ARF6, TMEM14B, COX20, FAU, TIMM10, SF3B4, COX7A2, NFKBIA, SSBP4, COX8A, MZT1, JUNB, SIRPG, TOMM5, HCST, SEM1, CD96, PSMB8, PTPN2, DDIT4, DSTN, COPS3, FCMR, ACTL6A, ACAA2, GIMAP5, SAMSN1, CDCA8, PFN1, C12orf75, SPCS2, CCT3, PRF1, TSEN54, MYCBP2, MRPS6, ARL6IP6, CCDC167, SNRPB, LY6E, ELOB, KLRB1, XAF1, SQOR, PIGT, PTMS, PRDX4, RPL21, RPL7A, SAP18, PKMYT1, SCCPDH, ROMO1, FOXM1, SERP1, RTN3, TMCO1, RPA2, PRMT2, HLA-DRA, TGFB1, SLA, PLEK, COMMD6, SLC43A3, RASAL3, CAPZB, MCM4, BCLAF1, CEP78, MRPL37, PCNA, NDUFB10, TNFAIP3, TBC1D4, MRPL10, OCIAD2, RGCC, ANAPC11, MIS18BP1, POMP, UBE2B, PPP2CA, TK1, AKIRIN2, ODC1, APOBEC3C, IMPDH2, CHMP5, BIN1, MYDGF, PARVG, H2AX, ZFP36L2, DNAJC15, CLEC2D, SSNA1, MYL12B, CTSD, RAD21, REEP5, ZNF367, PSAP, FNBP4, RBM8A, SLBP, CENPX, LSM2, RPL13, RNF213, TESC, TSPYL2, LAGE3, ARID5A, CHCHD10, PRPSAP1, IFI6, PCNP, TRIM28, TOMM6, MGAT4A, WDR83OS, SPC25, CDC25B, IFNG, MCM6, LRR1, TCF25, SPPL2A, DNAJB1, RAD51C, SNRPA, MRPL16, KLRG1, RER1, POLE3, SMARCB1, TNIP1, SUZ12, TLE5, CD63, SP100, SARAF, RIPOR2, CYRIB, MTHFD1, YPEL5, GNA15, ANKRD44, MIEN1, ILK, CCDC124, AP2M1, RHBDD2, SDF2L1, NUTF2, NCOR2, TOP2A, CD37, RPL5, CISD2, HLA-DQB1, ETV7, NSD2, WIPF1, ANAPC16, TOMM7, RNASEH2B, CCND3, RPS15, SEC11C, RPS27A, NDUFB9, TCF19, VBP1, FERMT3, SOD1, ISG20, CALM2, RPS28, GYG1, ATP5IF1, ITGB3BP, TUBB, ELMO1, PPIA, BUD31, CHAF1B, C1QBP, NDUFAB1, RRM1, HSPA5, JUND, ARHGAP19, SRGN, OPTN, ARHGDIB, IL6R, OAS1, DDX5, WDHD1, IFITM1, GLRX3, ETFB, OASL, PHB1, MBP, H1-3, EIF3A, EPSTI1, GLUD1, GTF3A, PRNP, PCED1B, BCL3, ITGB2, PPIH, RNF181, HCFC1R1, EIF2S3, GPR183, CRIP1, DNAJC1, HNRNPLL, SH3BGRL, COX7A2L, CCDC34, RPS14, NDUFS2, RASSF1, CACYBP, SGK1, PSMD2, CD59, GET3, CCDC107, H3C2, ACTR3, TSPO, COPS9, GTF3C6, RPS10, MTCH2, HSPB1, EMB, VOPP1, TMSB4X, DHRS4L2, ARPC4, APH1A, VCP, NDUFS8, BCAS2, PUF60, EML4, CDCA7, H1-5, ZCRB1, STING1, XRCC5, HELLS, EIF4A1, PDCD4, LAIR2, FYN, TMEM230, P4HB, SPOCK2, ATG3, DUT, CIAO2A, PBK, BACC1, CALM1, STAT1, BIN2, EIF4H, ATP5PD, GPI, ANP32B, NUF2, SHISA5, SNX6, CAMK4, CFAP20, SUMO2, RPL17, E2F8, ILF2, UBE2A, EIF3D, DDB2, UBE2V1, ABHD14B, XBP1, TAGAP, PHPT1, HDAC1, SNX10, TLN1, ARL4C, ABRACL, PCBP1, CDC6, CTNNB1, ELAVL1, TMEM123, LMAN2, STK4, ATP6V0C, MT1X, KLF3, KIF4A, ATP5F1D, GINS2, CIRBP, TRADD, SPN, CDC42EP3, SLIRP, MYL6, LGALS3, RBPJ, ITM2B, CISD3, CD27, ELOVL5, HLA-F, NAMPT, COX7C, CD58, B2M, ATP5MJ, UBL5, RALGDS, UBE2C, CCNF, ITGB1, DYNLL1, RPL4, MT-ND2, IAH1, TOX2, PPP4C, RCC1, VKORC1, IER2, MAP4K1, NCOR1, MCM7, RNASET2, AHR, RTN4, BCL2L12, ATP5MC3, TUBA1B, PSMD4, MND1, ITGA4, PLP2, MYO1G, DNAJA1, SLC1A5, C1orf35, CEP57, EIF2S2, TMED2, CD55, LAPTM5, TRA2B, ATP5F1C, EWSR1, CYTIP, GABARAPL2, CHMP2A, SRSF5, PCMT1, EFHD2, RPL10A, DUSP4, CTSB, ETHE1, CCR7, POP4, HLA-C, OIP5, HSPA1A, RPL29, ALYREF, MT-CO2, ANXA5, ACOT7, KIF11, FOSB, TAF15, NUCB2, ELOC, ARHGDIA, PLAC8, GNB2, UBXN1, HERPUD1, LSM3, MAD2L2, PTTG1, ARLN, PGM2L1, SIVA1, UBE2E3, C21orf58, RPL24, BCAP31, DEPDC1B, DNPH1, PTPN11, PARP1, RBM25, GNLY, EZH2, ARF4, KIF15, SKA3, NUCB1, NDUFA12, CAPZA2, SRSF10, SRI, PTPN22, COMMD4, IL32, HNRNPA2B1, MRPS12, DIAPH1, NDUFA2, SRP9, NEIL3, CDKN3, ADRM1, CCT8, ANP32E, CAPN2, BST2, PSMD14, SPAG5, DLGAP5, NCF4, MT-ND5, HNRNPA1, NRBP1, TNFRSF18, MRPL18, PAXX, PTPRC, CKAP2L, YME1L1, SF3B6, SMS, RPL38, PSMB3, HLA-DRB5, CHST11, PSMG2, BIRC3, SET, UBA2, AHNAK, PPP1R15A, U2SURP, NDUFA11, GBP1, NONO, RHOF, UBR7, GNAI2, IGFLR1, LUC7L2, MT-ATP6, ARPC5L, IRF1, SON, CAPZA1, ATP5MK, TAP1, NDUFC1, ALKBH7, ATP2B1, SERINC1, SLC75A1, LAMTOR5, NDUFA1, H2AC20, TIMELESS, MRPL54, TMSB10, HLA-E, HIRIP3, TSTD1, SRSF9, TACC1, CDK1, GPAA1, STAT3, TEDC1, BAZ1B, CYB5B, CDC45, PSMA4, SKAP1, ASF1B, SAMHD1, TBX21, ATP6V0E1, PTPN7, COMTD1, HNRNPF, PGK1, FGFBP2, PSMD11, MRPL12, CNIH1, POC1A, GNG2, PABPC1, DCXR, GNAS, CENPK, HDGF, TNFSF8, CKAP2, VPS29, LTAP1, HMGN1, PIN1, GLUL, NUCKS1, RBM17, RPS17, ARID5B, SCP2, APOBEC3G, CD47, DIAPH3, TPST2, TOB1, MANF, TBC1D10C, BUB1, PIK3IP1, EEF2, DECR1, RAD51, THRAP3, RPL13A, CBX5, SYNE1, STMN1, IL2RB, ANTXR2, PSMD1, EIF5A, ARID4B, ITM2A, CARD16, SURF4, WSB1, SYNE2, RPL30, ZC3HAV1, GADD45B, COX17, ATP5MF, CD69, HNRNPA3, BLOC1S1, NAA38, ECT2, ANXA2, CHAF1A, MRPL52, SMIM26, KIF20A, MCUR1, SAC3D1, SEPTIN9, YBX1, EBP, ANLN, RBBP4, SGO1, H3-3B, MRPL11, PIM3, SKA1, ZFP36, RNF7, CD247, ADAR, HNRNPK, PDE4B, UFC1, PSMB9, ZNF207, LSM5, KHDRBS1, TAX1BP1, TMEM106C, PLK4, PDIA3, DAZAP2, EXOSC8, TRABD2A, ATP5ME, CTLA4, SELL, MYH9, VDAC3, ATP1A1, SRSF4, MX2, E2F1, SLC25A11, IL2RG, TMA7, RAP1A, ATP1B3, HSPD1, MLEC, TMPO, HMGB3, CYBC1, PRELID1, PAICS, TMEM167A, MRPS16, ICAM3, FOXP1, ARPC3, NOP10, CD53, AP2A1, SMCHD1, UBC, IFITM2, IFRD1, PARK7, SAMD9L, RPL34, IGFBP4, PRDX5, CBFB, GZMB, PTP4A2, POLD1, SPCS1, RAB27A, UXT, KIF20B, RTRAF, EBNA1BP2, NAP1L1, GSTP1, GATA3, TPI1, LRPAP1, SPTAN1, HNRNPAB, BATF, TWF2, RBM3, ANXA11, RPN1, HACD3, ARL6IP1, SEC13, CCNL1, TENT5C, IER3IP1, MRPL47, SAE1, TYMP, HLA-DPA1, RPL31, NKTR, FLNA, PRC1, PSMD13, PSMA2, ANP32A, SEPTIN7, CALR, NFKBIZ, PTGER4, FANCD2, GPBP1, HAUS1, PMF1, AQP3, RPSA, NDUFB8, CD44, LDLRAP1, TCF7, CSE1L, POP7, ERH, SNX9, FAM177A1, PA2G4, DTYMK, LMNA, CYB5R3, TNFRSF4, ATP5F1A, ATP5PF, LRRFIP2, TACC3, PRPS2, NABP2, BAX, HNRNPUL2, CLSPN, GMNN, UBA52, SRSF2, TBCA, HSPA9, RNF166, CDC37, SQSTM1, VAMP2, TGIF1, SMDT1, USP15, RBM39, GZMK, UFD1, GSTK1, AURKAIP1, CDKN2A, PNRC1, ELF1, COX6C, CENPN, EMP3, H3C4, SHMT1, CXCR4, RNF187, MRPS34, RFC5, SUN2, NCAPG2, MYC, BSG, FANCI, SUMO3, MSH2, NSA2, GIMAP7, NME2, FKBP8, ATP6V0D1, NDUFS7, YWHAB, SH2D1A, CCL4, XRCC6, DUSP2, TIMM8B, DDOST, CNN2, RPS24, DCPS, NASP, SNRPF, POLR2G, CHD2, DEK, TBCB, PSMC2, PTGER2, LAMTOR4, C12orf57, KLF6, LAMTOR1, DYNLT2B, LGALS1, UBXN4, CD3E, CLU, MRPL17, PGAM1, PHF11, CCNH, ZNF331, OAZ1, HINT1, ANXA6, CD7, COX6A1, FIS1, SATB1, IFIT3, POLR2E, BTF3, CYLD, ARHGAP15, RPLP1, MZT2A, TALDO1, LCP1, RCSD1, ST13, IFIT1, HLA-DMA, FOS, TOMM20, MRPL51, TMEM59, MAGOH, LRRFIP1, GABARAP, CD99, HIF1A, SOCS3, SELENOK, PSMC4, RPL11, MT-ND6, HJURP, SF1, ALOX5AP, TXNDC17, DYNC2I2, SPATS2L, IQGAP2, UQCC2, YWHAQ, CSTB, HSPE1, PIK3R1, CDCA5, MYCBP, NDUFA6, ARF1, RPL36, BZW1, CHMP7, PSMA6, EIF1, EIF4A3, KRT10, NUDT5, SNRNP25, NDFIP1, NOP53, LGALS9, RPL26, SFPQ, MCM5, TMBIM6, SRRT, GCC2, ERP29, PIM2, BIRC5, DBNL, EIF2AK2, ADD3, BARD1, RNF19A, LMNB2, MRPL28, TUBG1, DNMT1, IFI27L2, UCP2, GNB1, KIF2C, RPS18, MAZ, ENSA, PYCARD, DHFR, RFC3, FAM111B, CIP2A, CSNK2B, RPS16, SNRPC, GIMAP4, CENPA, BRCA1, PSMA1, MTA2, CCNA2, NAP1L4, RPS25, PRDX1, TAGLN2, PSMA5, CTSA, LYAR, TNFSF10, TMED9, UBE2S, CSRNP1, NDUFB11, ZEB2, TOMM22, SAMD9, MTHFD2, HNRNPU, ATP5PB, MELK, HMGN2, H2BC9, PXMP2, ATAD2, CYC1, DCTN3, S100A10, LIMS1, SNRNP40, HSBP1, CXCR3, NICOL1, RBIS, MAL, SMC2, SLAMF1, RSL1D1, NME1, FIBP, YIPF3, EIF3L, GMPPB, PRDM1, MCM10, WDR1, MT2A, TPM3, FABP5, PLK1, AAK1, CXCL13, JUN, GIMAP1, EIF4B, FTL, RPS20, SLC25A5, PLEC, PLSCR3, SNRPN, EEF1B2, GUK1, DNAJC8, RBBP7, GBP2, DDX6, CLN6, HMGB1, ATP5MG, CCT4, RAB8A, FXYD5, H2AC12, CENPP, AURKA, DAD1, H2AC21, RPA3, BRD2, CD6, CCL5, SSR4, CENPL, CTNNAL1, S100A6, DBI, EIF3H, CFL1, DNAJC9, SNU13, GEM, GZMH, RPL37, STK10, HLA-DQA1, MT-ND4, IL6ST, SERBP1, HLA-DRB1, APRT, MYO1F, ATP6V1F, RAC1, RBX1, HERC5, CELF2, RSL24D1, MCRIP1, PSMB10, RABAC1, PTMA, CD5, IL10RA, PFDN2, PFDN5, NEDD8, RPL36AL, ACTB, CD2BP2, RACGAP1, CDKN2D, FOXP3, RAD51AP1, TTC39C, LDHB, SNX5, ANKRD28, SNRPD1, MT-ND4L, GOLPH3, RGS10, HNRNPUL1, UQCR10, CNTRL, ADAM8, SHFL, CKS1B, VASP, PSMC5, FCRL6, CDC123, RPL3, SEPTIN6, CENPH, RHOH, MPC2, AP2S1, NDUFB7, ITK, ANAPC15, RNF149, NKG7, PBXIP1, DENND2D, SKP1, S100A4, EIF3G, AREG, RPL14, TRMT112, ARPC5, KEAP1, RPL32, CENPU, TUBA1C, NUDC, POLR2K, SEC61G, RPL6, PPM1G, ARGLU1, GBP5, REL, SGO2, RNF167, EDF1, RPS11, FHIT, RPS12, NDUFB1, FKBP5, RPL35, EEF1D, CAST, PHF1, PLPP1, SPC24, SRA1, ADGRE5, EEF1E1, RAB1B, HSD17B10, TPGS2, SDCBP, PPP2R5C, PSTPIP1, SNRPD2, HLA-B, MRPL22, ARF3, RPL39, LBH, UBE2I, NR3C1, SNF8, MRPL4, TUBB4B, MBNL1, RILPL2, PCNT, MDH1, SUB1, RPL9, RPS9, H3C3, DDX46, PSMB1, SNX3, ZBTB38, DDX39A, RASSF5, LMNB1, RALY, PHTF2, AKAP13, CD40LG, SSU72, SP110, PARP10, UBE2L6, DPM2, THEMIS, GTSE1, IFT25, FBL, LASP1, SF3B1, NDUFB3, VAMP8, HNRNPC, RBCK1, GNG5, PSMD8, H1-2, PXN, AP1M1, CD48, RMI2, ACTN1, CD82, EVL, SUCLG1, MAPKAPK3, MCL1, KIF5B, NDUFB2, CIAO2B, PSMA7, CLEC2B, LSM4, RPA1, HPRT1, ITGB7, ILF3, ITGAL, SHMT2, SLC29A1, PSME1, BTG2, CBX3, RPS19, RANBP1, MIS18A, RFC2, CENPO, LTB, RPL27, ARL6IP5, MACROH2A1, PMVK, DDX11, IRF9, HNRNPL, PRKCH, LEPROTL1, MT-ATP8, CCNB2, DCTN2, MXD3, NR4A2, R3HDM4, EPB41, TNFRSF1B, S1PR4, NDUFV2, CORO1A, TPM4, ZFP36L1, HNRNPA0, GTF2A2, MDH2, SNRPA1, UQCRB, HSP90AA1, PDE4D, SASH3, SYNGR2, ATRX, LCK, ITGB1BP1, RHOG, ANKRD12, ISCU, NACA, SLC25A6, RPS26, PRRC2C, DPP7, SEC61B, PHB2, LIMD2, ATP5MC2, CNBP, HADH, TRIP13, INCENP, SEC62, EEF1A1, TMEM109, TFDP1, GTF2B, VDAC2, GGH, NCAPD2, CDKN2C, SKA2, UBE2T, PFKL, PTPN4, PPDPF, RPL35A, TRIR, HLA-A, SF3B5, MPHOSPH8, PPP1CC, ZNF706, N4BP2L2, GSTO1, EVI2B, YWHAE, TMC8, E2F2, KDSR, MATK, UBE2N, CDT1, ETS1, TXNIP, RPL37A, PIM1, IFITM3, ISG15, DRAP1, RPS4X, GYPC, RPS27L, EIF3K, ZAP70, CDK2, NDUFS5, CHEK1, PPP5C, RPS15A, MAF, MRPS11, GHITM, HMGA1, MAT2B, ZYX, PHLDA1, NDUFA3, ATAD5, RPS5, JPT1, PSME2, RNASEK, BUB1B, RPL18A, CLK1, TAPBP, IL7R, TSC22D3, SERF2, RAD54L, MSN, KIFC1, PPA1, OSTF1, FBXO5, ECH1, RPS3A, YIF1B, RPS8, ARRB2, TNRC6B, MICOS13, NDUFS6, SAMD3, RSF1, TPX2, MYL12A, EID1, MT-ND3, ZNF292, CLTB, TROAP, PTBP1, CREM, LAT, DPP3, UQCR11, SRRM2, CYBA, DOCK8
Column: 41467_2024_49186_MOESM6_ESM.xlsx-CD4_T_Cells-gene

Genes (1093): GATA3, LYAR, ADGRG1, IFIT1, GCC2, PGK1, PEBP1, UFD1, ZNF683, MCL1, CCNH, PTGER2, RBIS, DDIT4, CX3CR1, BCLAF1, ARPC4, ASPM, CLEC2B, NDUFB7, RPS5, CCDC167, LSM7, FDPS, ATP6V1F, PSME2, CUTA, ATF3, RPL19, HPRT1, TGFBR3, SELENOH, SAC3D1, HNRNPR, DNMT1, CSNK2B, DDX39A, DOK2, MCM4, WDR83OS, ISCU, CD247, ASF1B, HINT1, UBE2T, GABARAP, CD48, ZNF428, NCAPH, COX8A, SLFN5, IFI16, GLIPR1, GTSE1, PRC1, RPL36AL, NUDT1, RBM39, RPLP0, SELL, NDUFB4, PPP1R18, EIF4G2, ATP5MC3, BANF1, PIM1, FYN, CNBP, JTB, MCM5, STOM, ZYX, DDX24, EDF1, CKS2, IFRD1, BARD1, NUCKS1, VCP, IDS, WIPF1, SNRPG, EIF4B, RNF213, CNTRL, CXCR4, RPL13, RPS15A, CDC25B, RPS17, PYURF, RAN, ARPC3, AP2S1, PLAAT4, COX7A2L, TFDP1, EEF1B2, ANP32E, HLA-DQA2, H4C3, IQGAP1, BHLHE40, MEA1, FNBP4, CD53, ATP5F1D, CHURC1, SIVA1, TAGAP, BIRC5, RHOC, YME1L1, TSC22D3, DTYMK, MICOS10, BCL11B, RBM25, SASH3, H1-4, DAZAP2, ATP5PF, JUN, RPL22, CLTA, TUBA4A, DYNC2I2, SUMO2, CD99, CORO1A, NDUFA3, GLG1, STAT1, NUDT21, MYH9, RPL27A, CFLAR, OSTF1, TPX2, RRM1, TMX4, PRSS23, CACYBP, ATP5ME, PRPF38B, PHF19, PMAIP1, HSPB1, TESC, PPDPF, GPBP1, IFT25, PSTPIP1, ZC3HAV1, TACC3, RPS14, COPS9, KPNB1, TPM4, WNK1, RIPOR2, CLIC1, YWHAB, EWSR1, PPIA, RPS24, PARP8, GSTO1, NDUFS5, MCM7, FAU, FANCI, UHRF1, HSPA8, CCR7, HNRNPA2B1, SYNE2, COX5A, CD8A, RPS13, NFKBIZ, SOCS3, DUT, MYC, MAPRE2, AREG, DNAJB1, CAMK4, FABP5, RPL24, JAK1, SNRPF, ANXA2R, RNF19A, LMNB1, GMNN, MBNL1, TSPO, FUS, CD44, EIF2S3, TOB1, MICOS13, RPS3A, LAG3, SEPTIN11, LY6E, SF3B6, RPL39, FKBP1A, SNRPB, RPL37A, H3-3A, XCL1, TUBB4B, RHOA, YEATS4, PFDN5, NDUFA1, SRGN, MT-ATP6, S100A11, PSMA7, GAPDH, PXN, APBB1IP, TIMP1, SSRP1, MRPL51, LRRFIP1, ANAPC16, MYL6, ADGRE5, PTPN22, YWHAQ, MAD2L1, TBX21, GUSB, SCAF11, GZMK, PSMB8, SATB1, ADAR, RASGRP2, TNFAIP3, MAGOH, LDHA, PRDX2, TLE5, HELLS, TXN, RESF1, ANXA6, GNLY, GZMA, CLK1, DDT, FIS1, GZMB, SFPQ, SF3B1, DYNLL1, TENT5C, KLRD1, CLU, C1QBP, MCM3, LIG1, RSL24D1, CST7, PBXIP1, PHLDA1, SRP14, NDUFA12, SSBP1, COMMD6, RPS10, SSU72, UFC1, FLNA, AHNAK, GPSM3, CBLB, H2AX, SMG1, REL, CD7, ID2, ZWINT, LTB, TOMM22, IFIT2, RPL18A, CKAP2L, C1orf162, RPS19, MGST3, SYNRG, ATP5PB, DBI, IER2, ITGAL, EIF1, ELOB, FCGR3A, MT-ND2, SERINC1, HMGN2, PTPRC, PDCD5, NCR3, COX6C, NOP58, TCF25, CAP1, UBE2A, RPS3, TUBA1A, OXNAD1, DOCK8, FXYD5, RUNX3, SF1, ATP6V0E1, SEC61G, TPI1, IL10RA, NDUFB9, UBE2S, RNF149, COX6A1, NDUFA2, PLAC8, HLA-A, YWHAH, CTSA, RPS27A, CAPN2, PRF1, RPS4X, ABRACL, ITM2B, S100A6, SON, NAA38, UCP2, CALM2, TRMT112, HLA-DPB1, PSMA2, TOP2A, COX4I1, HLA-C, ITM2C, FKBP8, TSTD1, EML4, RNASEK, ANKRD44, XCL2, GZMM, PRDX3, NHERF1, LSM5, BST2, PPP1R15A, PTBP1, KRT10, CHCHD2, DRAP1, NME2, SYNE1, UBL5, PTPN7, AIF1, PRELID1, RPS27, LGALS3, HMGN1, MT-CO2, CFL1, DNAJA1, SBDS, SEPTIN7, RPL8, SAMD3, GNG5, WDR1, SRSF3, CDK2AP2, ARL6IP1, ANXA1, KRTCAP2, FCMR, CD320, EEF1A1, SAE1, ACTN4, RAB5IF, KIF22, LSM3, HNRNPA3, CENPK, MKI67, BTG1, RPL7, MRPS21, H2AZ1, TK1, RPL34, ARPC2, MYO1G, CTSW, IKZF3, VAMP8, PSAP, CD74, TMPO, NIPBL, HSPD1, ACTN1, RPS16, RACGAP1, EIF3L, SGO2, BIN2, RPS25, SLC75A1, RPS26, ST13, AKAP13, HNRNPAB, SRSF2, CD8B, NDUFB1, PRDX5, TMSB10, MRPL54, CHD2, CD96, HMGB1, ARAP2, SRSF10, GUK1, RPL36A, SNRPD1, ROMO1, CD3G, KIF20B, EIF5A, S1PR5, COX7B, PDE4B, IRF1, SEC61B, CARHSP1, FBL, ITGB7, PDIA6, MIF, SEM1, SNX3, H1-3, NASP, IFIT3, ACTG1, SLC25A6, SRSF7, PRR13, MT2A, MT-ND3, NELL2, TOMM7, NDFIP1, PSME1, IFITM3, RPS21, RPS7, TMEM123, RACK1, DNAJB6, RNF125, ISG20, UQCRH, KLF2, PTP4A2, PCED1B, CXCR3, RAC2, RPS6, RPSA, ITGA4, STK17B, TRADD, CD2, ANXA2, CREM, BSG, TMEM50A, EEF2, FTL, SERF2, MT-ND4L, SUB1, ARHGAP15, TBCA, SF3B5, HLA-DRA, KLF3, CBX3, CDK1, RPL14, MT-CO3, IFNG, OCIAD2, CELF2, FXYD2, CTSD, BLOC1S1, MZT2B, SMS, LDLRAP1, ZBP1, STUB1, MBP, EPC1, BUB3, PDIA3, NDC80, ZEB2, ATP5PO, RPL29, RGS1, LYST, SNRPE, COX7C, ASH1L, CCL4, POLR2L, ATP6V0C, CLSPN, RBPJ, RPL31, RPL26, PLP2, VDAC1, ITK, SLC38A1, ITGB1, ERP29, GTF3A, UQCR11, MCM2, EEF1D, VPS13C, CNN2, JPT1, KNL1, CENPH, CHCHD10, STK17A, DHFR, UQCRQ, MT-ND4, RPL9, TMBIM6, TMEM106C, RSRC2, RPS9, MDH2, USP15, PPP1R12A, PPIB, RGS10, GPRIN3, HLA-DPA1, RALGAPA1, NRM, FTH1, CALM3, SOCS1, GGH, NOSIP, BIRC3, SLC25A5, GSTP1, ARHGAP4, UQCRB, PSMB9, CENPM, RPS20, NUSAP1, UQCR10, NKTR, CMC1, BTG2, SUN2, CDKN2A, TAPBP, NACA, EFHD2, ARHGAP9, GADD45B, TRABD2A, HOPX, APRT, CAPZA1, HERC5, PASK, EIF3F, FNBP1, HERPUD1, HNRNPA1, RPS23, PABPC1, EIF3G, TC2N, NIBAN1, RPL7A, LMNA, EMP3, TAF15, LIME1, IFI27L2, CHST12, PHF11, KMT2A, SNU13, ENO1, PSMB10, ABLIM1, PSMB3, CDK17, PKM, RBX1, UBE2C, COX7A2, ERH, GYPC, SH3KBP1, RPL17, YBX1, RPS28, ATP5F1A, STK4, NR4A2, ARHGDIB, NPM1, KLF6, RHOH, RPL35, DUSP1, H2AZ2, SERTAD1, NR3C1, ATP5MC2, C12orf75, TMA7, RPL39L, TMEM14B, CKAP5, SAT1, KMT2E, PNRC1, LEF1, ITM2A, TCF19, DUSP4, SKA2, LSP1, SUPT16H, ALDOA, MACF1, GABARAPL2, COXFA4, OGA, NUCB2, UQCC2, PTGER4, ACTR2, LBH, NDUFB2, MT1E, RPS2, ARPC1B, ARHGDIA, RAB1B, TOMM6, RCAN3, ZFP36, MAD2L2, ATP5MF, MT-ATP8, EIF3E, MYL12B, CIB1, TXNIP, SH2D2A, APMAP, MAL, PAFAH1B1, TPM3, HLA-E, RPL11, HLA-DRB5, MACROH2A1, CRIP1, RPL32, HNRNPF, ANAPC11, RALY, RNASEH2A, GLUL, GLIPR2, FLT3LG, HNRNPD, PLSCR3, COX6B1, ACOT7, NSA2, LITAF, PSMA4, SMDT1, SH3BGRL3, NDUFA11, RPS11, ZNF331, FOSB, PSMB1, ATAD2, HP1BP3, DDX6, S100A4, PCBP1, TNFRSF1B, ITGB2, TAGLN2, CD52, TBCB, SUMO1, TUBA1C, UBB, CAPG, PARK7, NDUFA6, DEK, BACC1, SNRPD2, IFITM2, PTMA, PIM2, PTTG1, CEMIP2, ACAP1, HSPH1, SMC1A, DDX17, C19orf53, LGALS1, NCAPD3, UBE2L6, CD6, LEPROTL1, AAK1, GMFG, CANX, COX5B, RPL13A, CDCA7, CKAP2, PCLAF, SH2D1A, C12orf57, TPST2, NDUFC2, RPL30, CD69, CCNI, UBXN4, UBA52, FCRL6, DDX5, STAT4, PET100, COPE, PFN1, PRDX1, RPS12, MYADM, ATP5F1E, TRAPPC1, HMGB2, CD63, BAZ1B, HLA-DQA1, SLC7A5, FOXP1, RPL5, RPS8, EZR, GPX4, DGKA, LAMTOR4, SRPRA, ARID4B, RAC1, CYRIB, RPL27, RPL36, PTPRCAP, NDUFB11, SMCHD1, ATM, CD37, TPT1, SAMHD1, SARAF, CKS1B, TRIR, RPS18, AKNA, RPL35A, AKAP9, EIF3K, TGFB1, MSN, BBLN, DSTN, AOAH, CD55, SLC43A3, NCAPG2, JUNB, KLRK1, HLA-DRB1, GNB2, SSR4, ACTB, TMED2, RORA, MT-ND6, EEF1G, ATP5MJ, SMC2, RPL23, RSRP1, CD46, CAST, RPL15, TUBB, RPL6, ATP5MK, RPS27L, RPL28, IL7R, SRSF5, FGFBP2, PA2G4, CDK4, GBP5, TOMM5, HSPA1A, PPM1G, ALKBH7, H1-2, NR4A3, CTSC, PHB2, PAFAH1B3, NSD2, WSB1, UBXN1, RPL21, CALM1, RABAC1, RPL38, ATP5IF1, PRKCH, RANBP1, SPINT2, PGAM1, ARPC5L, HIGD2A, ALOX5AP, CDT1, ATP6V1G1, N4BP2L2, PRDX6, ARL6IP4, SAP18, CD27, MT-ND5, CCL4L2, RBM3, SSR2, MCM6, RBBP7, SPN, KPNA2, HSPA5, RPL41, NDUFA7, AQP3, MT-ND1, MT-CYB, TMC8, PSMA6, SELENOW, NKG7, RPL22L1, HCST, MYL12A, ANKRD12, ROCK1, RPA3, CSTB, ATP5PD, RPL3, SPON2, UXT, LCP1, SPTAN1, PIK3R1, OASL, RPL10A, NCOR1, PSMB2, RPLP2, BTF3, LNPEP, MYCBP2, UTRN, OAZ1, PSMC3, HSP90B1, RAD21, RPS29, PRRC2C, CD82, GPR183, LAMTOR1, RRM2, SKAP1, SOD1, EIF3H, MATK, RPL18, CENPN, NOP53, NDUFB10, GNG2, TALDO1, PLEK, IDH2, PSIP1, RHOB, EZH2, ATRX, TMEM109, PNISR, ATP2B4, SNRNP25, AHI1, LSM2, KLRG1, PSMD8, FAM111A, CENPU, PPP1CA, HCLS1, ILF3, TLN1, TMSB4X, CCL5, SYTL3, RGCC, RPL37, B2M, ATF7IP, CENPF, DDX3X, CHD1, ANP32B, MIS18BP1, RAP1B, RASSF1, PKMYT1, CYBA, C1orf21, SLC38A2, CDC42EP3, MGAT4A, TMEM258, TYMS, POMP, NAP1L1, ARID5B, DUSP2, RPL10, BRD2, ZFP36L2, TUBA1B, SLC2A3, UBC, LDHB, CCDC85B, CKLF, CCNL1, SRP9, HLA-DMA, CBX5, APOBEC3G, ARPC5, TSPYL2, CDCA8, IFITM1, FXYD7, MT-CO1, RANBP2, NFATC2, GSTK1, DYNC1H1, CD3D, OPTN, RTRAF, COTL1, PCNA, SMC3, USP1, CENPW, CENPX, PSMB6, CCND3, REEP5, SMC4, POLR2A, RPS15, ARGLU1, TESPA1, OST4, IL2RG, CALR, SQSTM1, ADRB2, RPLP1, NDUFA13, PIK3IP1, ABHD14B, DCTN3, BRK1, TNF, HLA-DQB1, NDUFB8, RPL23A, HSP90AA1, MYO1F, INPP4B, PTMS, S100A10, TAP2, CARD19, STMN1, ARLN, TIGIT, FOS, IL32, FEN1, ATP5MG, IFIH1, MRPL52, KIFC1, NEDD8, IFI6, GZMH, CYTH1, SLBP, RPL12, HLA-B, RPL4, PPP2R5C, MTHFD1, DDB2, MZT1, DNAJC9, RASAL3, SRSF11, LBR, ANXA5, STAT3, VIM, TCF7, LSM4, ISG15
Column: 41467_2024_49186_MOESM6_ESM.xlsx-CD8_T_Cells-Unnamed_0; 41467_2024_49186_MOESM6_ESM.xlsx-CD8_T_Cells-gene

Paper: PMC11167034 (part 1 of 3)
